Paper: PMC3116918
Gene lists read by software from the paper's tables and supplementary files (Rummagene). Names were converted to human gene symbols, whatever the organism studied; row order is not kept.

Column: pgen.1002127.s005.xls-Sheet1-Unnamed_4
Caption: regions that were represented in a large number of the 1000 independently generated subsets (**Table S2**)  All sites showing parallel divergence in at least one replicate.(XLS)  Click here for additional data file
Genes (1183): POU2F3 SYT2 HLCS PWP2 FGF10 RASSF3 CACNA1C PPP4R4 RYR2 CNBD2 SLC37A1 DLGAP2 ST18 CYP39A1 WIF1 CAMKK1 ABCA4 ANO10 TBC1D7 SNRPC KCND2 MATR3 ANKFN1 PIGZ THSD7A SYBU MAST2 TBC1D13 CAND2 EFCAB6 RBKS ADAMTSL1 GPR3 JAKMIP2 SLC25A25 RSU1 DESI1 FAM3B VWF KCTD2 LBH C4orf17 PLCB1 SLC71A2 LRFN2 NOTCH2 CELF6 MMP16 NRG3 SYNJ2BP TAF1B GLYATL1 PTPRC ATXN1 SMG6 TBC1D31 EDIL3 DCHS2 ZNF567 BCL7C IFT172 PON1 AQR PDLIM1 CRACDL ALG12 PMM1 ZNF787 LRP1B NDST4 HMCN1 SORD KIF26B SIPA1L3 NF1 GXYLT2 SLC4A5 KCNH5 CSTPP1 DNAJB1 TMEM87B B4GALNT3 SEMA3C MAP4K1 SEC31A KCNQ1 HHAT COL28A1 EEF2K FNDC1 SGCD CLSPN PAK5 ZNF385B MGAT3 LDB3 FHIP1B ST14 PRG4 SLC13A4 BCAR1 GSTA3 PSMB5 SREBF2 MACF1 RANBP9 RGS7 LRRC8D PDE7B COL18A1 PTRH2 ZBED4 TERF2 GTF2I SLC39A12 NXPH1 KCNQ5 TOB2 PDE1C TUSC3 HIVEP3 GNA14 CHCT1 SLC5A6 NCALD DSCAM LRIG1 HMG20B LAMA3 LRRFIP2 GKN1 RGS17 ATF7IP PTK6 LHX4 OLFM3 PRDM11 UBR7 CKAP5 MTMR7 CTNND2 CPNE5 FBN3 PDIA5 ING3 THEMIS VPS33A PPP2R2C COL22A1 TAFA5 HADHB TRAPPC10 LRIG3 COL8A1 SEC24B ADAMTS16 YTHDC2 MAP9 NFIA LRRC58 OLFM4 PTPRM STK32B AHNAK HECW1 ZNF770 NAV3 TCF4 DGKG LSS ZCCHC14 IQCK RREB1 MAGI2 ANKRD26 CHRM2 RABGGTB COX7B2 GATD3 SLC10A1 MAST1 KIRREL1 MPRIP PLEKHA5 CREB3L2 PTPRD SLC2A9 SLCO3A1 ACSS2 NECAB1 DNAJC7 KLHL32 PDE4D TEX10 VTI1A ACAD11 CHIA TMTC4 OLR1 CD44 PHYH TMTC1 PRCP LAPTM4A MAT1A TSBP1 PLA2G4E ITPR2 SIGLEC6 TOX2 UNC5C GABRB1 QSOX1 ZNF99 DGKI CANT1 ANXA2R ALDH2 FLVCR1 SYT9 RHBDD1 DERL2 ITGB2 GLIS1 ZSWIM5 CRADD SMARCB1 SLC39A8 ELAVL2 COL1A2 RYR3 YAP1 CNTN6 YME1L1 LIPC SAMD12 VAX1 BMP7 CER1 GUCY2C CC2D1A PYY GTPBP1 GALNT18 SPIDR PRIMA1 ABCA6 TSLIG3B FOCAD RAD9B RC3H1 GAREM1 MCC APOL2 GALNT13 PRMT3 UEVLD ASIC2 TPCN2 TASOR NBEA INAVA OAF SNAPC4 NEBL VKORC1 SLC17A4 ADARB1 DAB1 HKDC1 FER1L6 VMP1 SLC35F3 KIRREL3 ZNF423 AVEN ADAM10 MEGF6 PDGFB SIGLEC12 ZBTB20 BBX ADAMTS18 GRM7 PCDH9 PKD2L1 NSF TGM3 CARD19 CPT1A CHD9 SLC25A21 ERC1 ZNF718 RBBP9 CFAP46 NFIX CLVS1 HOXC13 RUSC2 RXYLT1 NCOA7 RAC1 DRAXIN BCAS3 ARHGAP26 SH3GL2 NOL7 MUC4 PACS1 ARHGAP15 MYO3B CEMIP ALX4 SHISAL1 ARK2C ANTXR1 PHACTR1 CELF5 SCP2 GLB1 RERE SORCS2 ELP4 LRBA UBQLN4 STRAP LHX2 SKAP1 TSPEAR SRGAP3 TSPAN14 MALRD1 SMNDC1 HDLBP ATF6 KCNMA1 FAT3 TLE1 ELL MYLK SUCLG2 PPM1B ARHGAP22 ANKRD28 XKR9 UBE4B UNK DPP6 PALD1 CD3D RAB5C ACVR1B BCLAF1 NCKAP5 THAP9 CNNM3 CLK3 ASTL F13A1 GLUL KBTBD3 MX2 NCAM2 PNLIPRP3 GFUS VPS53 STARD13 CXCR5 ECT2L PRKCH TMEM266 COX7A2L GRID1 CDH24 MUC17 PLA2G4F DLG2 SMARCA2 SLC4A1 HELZ SLC25A34 HEBP1 FAM219B MAP1B SGSM3 THRB CHRNA3 FDPS CFAP418 IL33R RIMS1 PRKN PRKCE THADA RFX3 PTN PSD3 TMC7 ANKRD62 GRIK2 PPFIBP2 MMD NUDT12 CD8B MB21D2 A2M MRC2 JAKMIP3 GPC6 ACOX1 NSRP1 COL16A1 LDB2 EHMT1 SPATS2 SAMD15 CUX2 NPHP3 ERC2 RP1L1 STX8 FTO CLNK SLC25A26 PDE9A MED6 EFS UBE2D2 MGLL FMN2 ARID3A NOX3 TMX4 PTPN11 RBFOX1 SYNGAP1 IFNLR1 CHST11 FHIT VHL MTHFD1L MLLT3 NCS1 NELL1 RPGRIP1L DHX58 MEP1B HMGA2 WASHC3 RAB2B WDFY4 MYO6 PPP1R12A HECW2 ORC5 FREM2 OXSR1 KLHL24 AGO4 METTL16 NMNAT1 SPTLC2 NRAP AIG1 SERPINE1 RPH3A ARPC1B FHAD1 SPATA20 SKP2 RESP18 ABCC8 FAM120B PYGL GPC5 MAN1A1 DOCK1 PHACTR3 CALN1 MAP7 RTKN2 EVA1C C2orf66 RPAIN ADGRV1 LRFN5 RELN NTN1 COL14A1 DENND2A PNPLA5 ACAP2 TERF2IP CLIP3 MAPK8IP1 CEP112 ADGRB3 NME7 NUP205 SPOUT1 CYP4X1 OTOF TIAM1 LIM2 HVCN1 SGMS1 SIN3B TNFRSF13B VIT GEMIN4 SARM1 ACSL3 SV2C CASP8 LAMB1 MYO10 FN1 THOC5 NPAS2 GRB10 SHOC1 LRP4 NAA25 CRAMP1 ATP8B4 PARVB CRX RFC3 RUNX3 AMOTL1 ASTN2 TYRP1 ESRRB GRB2 PDGFRL OVCH1 SLIT1 CACUL1 SCN5A ERBB4 LARP6 LDLRAD3 PARD3B BACE2 ANKRD55 SEMA6A UBR4 COL19A1 MYOF PATJ MBP GRHPR SYNE3 PGM2 KIF17 PAX5 ACACA MATN2 UBE2E2 EPS8 SLC24A2 TNFSF8 ANXA4 ZNF492 CDH2 CAPRIN2 BEND7 FARS2 CLEC3B OSBPL10 TFAP4 MAP2K2 ZNF618 CELF2 PGPEP1 RBPJ TASP1 DACH1 AHI1 ULBP1 CLIC5 GGT1 DENND1A IGF1R KSR1 HERC2 RAPGEF4 PPIL4 MACROD2 PSTPIP1 MCPH1 EGFR JHY SH2B1 COL4A3 CCDC134 RAB11FIP4 PDZD2 NT5C3B SEPHS1 USP18 PPP2R5E NYAP2 MLLT10 TEKT2 GALNT1 CERS3 TULP1 DSCAML1 TBC1D1 NFASC CLSTN2 ANO2 MYRF GTF3C4 ATXN2 PEPD KLHL26 IFT140 MYT1L SORL1 ADAMTS12 UXS1 NETO1 JMJD1C RILP PITPNA ALMS1 OPCML IFIH1 ROBO2 RHOBTB2 KIF16B DNM3 TMF1 CEACAM16 NCOR2 RASGRF1 SKA2 CDH4 CELF4 TATDN3 ATOSA BEND3 CYRIA SCD5 SETD1B KCNH3 CUBN EDRF1 NTRK3 LEPR NFKB1 FBN2 KBTBD11 C2CD2L GABRA4 COPE CDH13 PLEKHG1 PPP3CA SIM1 GLIS3 NACC1 NUDT3 ITGAE NADSYN1 TEAD3 RHOJ PTGS1 GLIS2 FAT2 NR1D1 ARID3B PRDM2 SND1 ARHGEF28 SLC7A8 CADPS2 EXT2 TNFRSF11A STK3 PRKACB BRDT ABCG2 GPR158 CTTNBP2 SNRK USP48 CRMP1 PLB1 SARNP FERMT1 ITGB3 AK8 FAM78B CLEC2B TRDN RAB3A AKR1C3 KAT2B FSTL1 MYO18B INPP5D SUSD1 SYN3 TTLL1 ITGA3 KLK14 FAM174A CEP126 UBL7 ARHGEF1 ZNF71 KCNH7 VPS13B PDE2A INPP5E IGLL1 GPR35 STRN3 NSMCE2 EFCAB3 AGO3 CSTF1 SEMA5A CNTN2 TEAD4 PRKD1 DCC MOXD1 MAPK8IP3 LINGO2 ADGB VPS4A TRAM1 MEIS1 LSAMP GMEB2 CSMD3 SP110 ACLY ITGA6 TMPRSS11B RBM33 GSS CACNA1S EEFSEC THSD4 KLF3 INO80B CAMTA1 UCK2 BLTP3A BLZF1 PRDM10 MEGF11 TBC1D4 APOL4 GNAL ADAM20 APOB CDK5R1 FLRT2 COL8A2 MCTP2 HCRTR2 ZNF407 TRPC6 PRSS48 TTLL12 FBXL13 THAP4 SKIL DOK5 SCGB1D1 MICAL2 FBF1 NT5E SUGCT COPS4 TEAD1 XYLT1 DOCK2 GALNT14 ACTN1 NAV2 PDSS2 NIPA1 LOC400499 GPM6A IRF8 UMODL1 NUP37 ADGRA2 EPHB1 ADORA3 CRTAC1 CNTNAP2 ABCC12 KAT8 ANO7 CLPB SLC18A2 BTBD8 CCR6 GRM8 COL9A1 SQOR DCTN4 SCNN1B ADAM30 ITPRID1 ANO3 RPH3AL ARHGAP31 AHSA1 TARBP1 MTUS2 CCN5 SYT1 TRPM3 MCHR1 APBA2 ABCA12 DYNLT5 RAPGEF3 LY86 SETX CACNB4 CACNB2 UPF1 MMP11 NRXN3 DCLK1 FCRLA CYFIP1 DRC9 KRT28 PRKG1 SVIL ZFHX3 ABTB2 DIP2A DTNB GSTA4 GLP2R FBXW12 EPHA6 CNGB1 DMRT1 CARD11 CTNNA3 ADCY2 PCNX2 SHANK3 SMOC2 SLC12A1 CNTN4 COLEC12 TMEM270 LHFPL6 CBX8 THSD7B LRGUK LRRK1 MYO7B ZNF14 MGMT GREM2 PNLIPRP2 ATP2A2 CORO7 ZNF30 CDK18 NLGN1 PPP2R2A ETF1 TSPO CEP250 DOCK4 CSMD1 SBF2 SLC4A10 MKNK1 RSPO4 CAMK1D PLEKHA7 PIAS4 PDK4 POMP BMAL2 KCNAB1 XKR4 CRYL1 LACTB2 SERPINA10 SOX5 ZCCHC24 ITGA9 SLFN5 NTRK2 FYB1 TANC1 LARGE1 ALAD ZNRF1 UBA3 VPS39 ADGRD1 ROR1 SCAMP3 MYO16 CCDC15 PDCD2 ACBD5 NIBAN2 RCAN2 TMEFF2 SLC25A10 NFATC2 PCDH15 CHN2 ZC3H7B TMEM132B PTPRN2 PRICKLE2 ABHD6 ZMAT5 PDE4B TMEM132D OVGP1 OTULINL SYNPO2 ANGPT4 NKAIN3 ADAM7 SLC38A4 CABP1 OCA2 SLC8A1 LMOD1 STK35 PRKCQ PHF21B C3AR1 DNM1 TTC39C SGCZ PLXNA4 RORA FRMD4A TMEM71 SDCBP2 PDCD1LG2 TMEM87A CYP7A1 RAB31 SLC26A4 PTCHD3 BNC2 ZSCAN1 LIN54 SMYD3 HDAC9 SOX6 CYP19A1 ST8SIA4 ZNF613 ANKRD11 CACNA1E RNF144A TBP PLEKHM2 IL2RA SULT1C2 LTBP1 UBASH3B ACACB SPTSSB RELCH ATP6V1C2 PACSIN1 PITPNC1 LSP1 AKAP6 ATP8A2 ARHGAP45 MSRA PTPRN PKP2 EYA2 SH3BP4 DSC3 KALRN VDR MED15 ISX HLA-DPA1 SETD1A NOS1 LGI1 ADGRE1 FAS TCF7L2 PIK3C2B BCL9 ANKAR GLS2 FYTTD1 SDK1 PRKRA RHPN2 KSR2 SGIP1 SLIT2 SLC44A5 IFT56 PDSS1 TBC1D16 NPAS3 KLHL29 NIPSNAP1 PTPRO CAMKMT LRRC3B CCDC102B GLCE CTNNBIP1 POLD1 INTS10 DAPL1 ARSG GRM5 ABL1 RBFOX3 IRF4 HMMR GALNT10 KCNQ3 DOCK5 CCDC138 SHC3 SLC35C1 ITGAL KIF3A POC1A NLRP11 PPP1CC MRTFA PDPN C20orf96 BPIFB4 IPO7 ZNF792 ST3GAL1 PLEKHF1 BORCS6 TP63 EXOC3L4 ARHGEF2 KCNB2 PCTP NEB MECOM ISM2 CYB5R3 BTRC SMAD6 CREB5 NEO1 IGSF21 STAT4 LMLN GPR55 GRIK4 TRAPPC9 FBLN2 ACTG2 MPP2 SLC13A3 LRPPRC ARHGAP25 CYP27C1 ANGPTL5 FYN C14orf39 LIN7A EXOC2 CPVL TEDDM1 ESR1 SSU72 CTNNA2 ARID5B NSG2 TFF1 BAZ2B MBNL2 ZMAT4 VSTM4 BCKDK PLCH2 CAVIN1 PHF14 DEPDC1B TAF4 SLC35F1 RAMP1 KCTD5 SCUBE1 MLLT1 CACHD1 KLF12 BMERB1 SDC2 PAH DISC1 LAMA2 SLC5A7 ARL15 CFAP299 XPNPEP1 EIF4E3 ADAM22 TEX15 SNX4 KDM5B CDH23 COL17A1 ANKRD27 ADGRL2 MYH9 SLC36A3 IL22RA1 CLN8 RASAL2 ZC3HAV1 TENM2 KCNK9 TCF12 UPP2 SH3D19 MAP3K5 SORCS3 DPYS RAB17 XPNPEP3 LRMDA AFM ZNF300 GNAI2 CACNA1B PKHD1 ENDOG PARPBP PXK WASHC5 CFAP206 PLCB4 CCDC197 FOXP1 PPL NOXRED1 MPPE1 SEMA5B MGRN1 GLI3 BOC ATP5PB SNTB1 PKN2 CPNE4 NAALADL2 APBB2 CDH8 DHCR7 CRNKL1 GABBR2 DNAH11 LRP8 ZNF277
